Source: Rummagene, which extracts columns of genes from supplementary tables. Genes are given as human symbols even where the study used another organism, and not in the table's order.

Genes (733): PER2, CDH11, RAD51B, ACVR1B, CREB3L2, GFI1, SLIT2, RNF8, ITK, GJB2, ARID2, POLD3, RECQL, HFE, MAP2K2, RARA, GALNT12, NRG1, RAD52, FLT4, POLQ, CSF3R, DICER1, CD79B, TMPRSS2, MAD2L2, RASA1, PER3, CRLF2, MPL, AXIN1, APTX, UVSSA, CDK12, SBDS, FANCM, SOCS1, GNA13, RDM1, CUL3, SERPINB3, ARID1B, COL7A1, MRE11, RB1, RUNX1T1, PIK3R3, PDGFRA, MAP2K1, MMS19, TET1, UBE2A, CHEK1, YAP1, NF1, ERC1, EBF1, MYB, TSC1, PHF6, SGK1, GSK3B, TSC2, SOS1, IL7R, TELO2, HNF1A, CRBN, AMER1, PIM1, HUS1B, MLLT3, CARS1, ENDOV, POLE4, PAX5, CDK4, GLI2, CAMTA1, MYOD1, NOTCH1, TP53BP1, FGF4, MGMT, RPA2, LIG1, POLD1, CCND3, CD79A, CASP8, DDB1, MTOR, KMT2A, HLA-C, CHD4, PIK3R1, EIF3E, HRAS, XRCC6, HMGA2, FAAP24, JAK2, FLCN, PIK3R2, ERCC3, RGS7, TFE3, NPM1, GATA3, FGFR2, GNA11, CUL1, CCNE1, SRSF2, TDP2, SUZ12, USP8, H3C2, CYP17A1, IGF2, HELQ, RAD18, NUDT1, GSTT1, CLK2, KEAP1, ATM, PMS1, KRAS, EPHA3, FANCF, ACSL3, CTNNB1, XPO1, CLIP1, NEIL3, MYCL, ROS1, PPP4R1, TGFBR1, KCNJ5, NHP2, PER1, DROSHA, ELL, KLF4, DDR2, VHL, NFKBIA, HUS1, CBLB, ERCC5, FGF19, ERCC8, EGFR, MTAP, ACVR2A, CCNH, BCL11B, UBE2B, CCDC6, PLXNA1, TDP1, FAM135B, SH2B3, ETV6, ESR1, TEAD2, FAS, TET2, DIS3L2, LASP1, RHBDF2, GTF2H1, LZTR1, BTG1, TDG, MYC, CDH10, ERCC2, PAK1, DIS3, MDM4, XRCC4, IGF1R, PRCC, ERBB4, POLH, EMSY, NKX2-1, CHEK2, CARD11, RET, USP6, ETNK1, PBRM1, TSPAN31, CCNO, APLF, TSHR, DKC1, HMGB1, TMEM127, FRK, GTF2H4, PML, MSH4, MPLKIP, POT1, STAG2, FAH, HIP1, TGFBR2, HDAC1, FAAP20, LRP1B, NAB2, NCOR2, ZNRF3, FGFR1, SPTA1, EWSR1, EXT2, WT1, PRKAR1A, RAD51, CNBP, POU5F1, XPA, SMARCB1, NOP10, LCK, PCDH9, CIITA, GATA1, SLC25A13, HLA-A, SUFU, RBM10, USP1, CUL5, TRAF7, HNRNPA2B1, ARHGAP5, FOXL2, MEF2B, MUTYH, POLE, INPP4B, DNTT, KDM5A, PRDM9, KDM6A, CLTCL1, ATP2B3, SDHC, PPP2R1A, MAP3K1, EXO1, ARID1A, NRAS, IKBKE, PSIP1, PTPRT, B2M, DDX6, NABP2, AREG, BMP5, PCNA, SDHA, PARP2, ERCC4, PARP1, RFC5, U2AF1, APEX2, TNFAIP3, PICALM, FANCI, CCNB1IP1, SH2D1A, AKT2, SF3B1, PAX8, SEM1, RMI2, GPC3, CDK8, EPCAM, AFF4, CTR9, ALK, RAD51D, SMARCA1, TOP2A, RAD23A, RFC3, RAD21, ELANE, POLD4, NTRK2, STAT3, RPS6KA3, WIF1, RANBP2, MGA, ERBB2, FOXP1, EME1, PPP2R2A, UBE2V2, ABCB11, ATRX, JMJD1C, CREB3L1, ERF, PREX2, KMT2C, PTK2, PDGFRB, GATA2, IDH1, POU2AF1, SMO, PPP4R3B, BAP1, CBFB, NME1, PIK3CD, ZBTB16, SDHD, UROD, ARAF, CCND1, CEBPA, KMT2D, RPA1, IKZF1, APEX1, HLTF, CDC73, CD274, TCL1A, BMPR1A, AXIN2, TBL1XR1, CRKL, RBX1, BCL11A, TBX3, TCF7L2, RXRA, RPA4, DDIT3, ELF4, BRIP1, TOP3A, FBXW7, SOX9, FANCG, RIF1, SPEN, HLA-B, MLST8, PRDM16, CHIC2, XRCC1, KDR, FHIT, RPA3, PDGFB, PPP4R4, HFM1, SYK, FOXA1, LIFR, RFWD3, ELK4, MAX, MCL1, GTF2H3, RAD1, POLE3, DDX10, POLL, PRKACA, POLK, BCOR, RAD9A, RAP1GDS1, QKI, SPRED1, NEIL2, SRC, PAX7, CTNND2, LATS2, PIK3CA, RRM2B, STK11, RFC4, ZNF479, FANCC, ELF3, TP63, PPP4R2, NUP93, XPC, LATS1, PTPN11, ACVR1, CDK2, SFPQ, TERT, PRKCH, REV3L, CHD1, NSD3, DNMT1, CTCF, RIT1, BUB1B, ABI1, NTRK3, FUS, MBD4, ERCC1, MED12, SMAD4, NSD2, SLX1A, HES1, RNF43, PTPN13, PRF1, HIF1A, SERPINA1, HDAC2, BCORL1, POLB, FANCE, POLE2, RNF168, GNAQ, SMARCA4, APC, SOX2, SHPRH, POLI, CACNA1D, ZNF750, CBFA2T3, CDKN2B, KIT, CALR, EED, SDHB, MDM2, HOXB13, WAS, PHOX2B, NONO, CDX2, NOTCH2, TOPBP1, SDC4, NCOA3, PRDM1, RHOA, EREG, CANT1, PAX3, MITF, NFIB, MLH3, ZNF703, SETD2, FANCA, IL6ST, PALB2, BLM, BCL10, PMS2, MYD88, RNF4, FEN1, PTPRD, BCL2L1, H3-3A, RPS6KB1, LMNA, AURKA, VEGFA, EPHA7, BTK, MSH2, MDC1, MPG, MSH6, MLH1, XRCC3, ABRAXAS1, ASXL1, IRS2, SMAD2, CNOT3, FLT3, CHD2, RFC2, JAK3, SLX4, MAP2K4, HGF, PPP6C, BRCA1, GLI1, SETMAR, AFF3, CDKN2C, ATRIP, GBA1, LMO1, BRCA2, FES, TREX1, SHOC2, FAT1, RUNX1, PARP4, CSF1R, POLG, CBL, REV1, SLC34A2, UBE2N, ZFHX3, CENPS, RAD54B, NOTCH4, RBBP8, ALKBH3, SPOP, SRY, NEIL1, CREBBP, ERRFI1, EPHB1, PPP4R3A, CDK7, RAC1, CIC, BCL6, EPS15, CETN2, CDK6, ALKBH2, SDHAF2, FAM47C, LIG3, FAT4, SPRTN, NOTCH3, CHAF1A, POLN, RECQL4, AKT1, MYCN, EPHA2, ANK1, CXCR4, LEF1, CYLD, JAK1, ITGAV, CENPX, ATR, NT5C2, FUBP1, SMAD3, AR, RICTOR, APOBEC3B, ATP1A1, ERBB3, PRPF19, SMARCA2, DNMT3A, DPYD, PNKP, EZR, NF2, HMBS, NBN, EZH2, DCLRE1B, ARNT, PTCH1, NRG3, RAD54L, RNF213, TP53, NHEJ1, PTK6, EME2, EXT1, OGG1, FGFR3, RHEB, ERCC6, TIMELESS, TRIM37, NTRK1, MSH3, PTEN, CYSLTR2, CRNKL1, PLXNB1, TCF3, SETBP1, WRN, SPO11, FH, DDB2, MECOM, TYK2, DMC1, BRAF, IDH2, ZNF217, PRSS1, TREX2, THBS2, CCND2, RAD9B, GREM1, DDX5, HOOK3, PDPK1, CUL4A, JUN, FAAP100, SLC29A1, H2AX, CDH1, HEY1, DDX3X, BARD1, BIRC3, EP300, DUT, XRCC5, CDKN1C, CDKN1A, MUS81, PPM1D, AKT3, FANCD2, FGFR4, BCL2, POLM, AXL, SLC45A3, MSH5, FLT1, DNM2, PRKDC, AEN, CUX1, BRD4, GRIN2A, RPTOR, HOXA11, EPAS1, SMUG1, MEN1, GAS7, DAXX, GEN1, PEDS1, PDCD1LG2, CRTC1, GRB2, RFC1, PPARG, PIK3CB, RMI1, DCLRE1A, KDM5C, BIRC5, GNAS, BAZ1A, FANCB, RAD23B, TOP3B, DCLRE1C, FRS2, XAB2, RAD54L2, FAN1, ACKR3, LIG4, KNL1, MET, FGF3, NFE2L2, WDR48, XRCC2, MNAT1, RAD51C, GTF2H5, NCOR1, EIF4A2, RAF1, ELOA, MAPK1, CDKN1B, SRGAP3, G6PD, GLI3, FANCL, PLCG2, PARP3, NTHL1, ABL1, RHOH, CDKN2A, UBE2T, RECQL5, CRTC3, RAD50, NDRG1, UNG
Column: 12916_2022_2430_MOESM1_ESM.xlsx-733-gene_panel_gene_list-733-gene_panel
Caption: Targeted capture was performed by probe-based hybridization with a customized NGS panel targeting **1**  Additional file 1: Supplementary Table 1. Sheet 1: 733-gene Next Generation Sequencing (NGS) panel gene list. Sheet 2: 156-gene NGS panel gene list. Sheet 3: Annotation of homologous recombination repair (HRR) genes used in this study

Genes (156): GNAS, POLD1, RXRA, ARAF, NF1, NRG1, MTOR, TERT, ERCC2, ERCC5, RAF1, TSC1, FANCA, RAD51B, SPOP, FGFR1, JAK3, BCR, AR, TPMT, CHEK2, PMS2, PMS1, FGF4, RB1, IDH1, MLH3, CHD1, MYCN, ZFHX3, RAD50, PBRM1, CYLD, HRAS, HDAC2, KEAP1, RECQL4, GNAQ, SLX4, JAK2, MSH2, ATR, RAD51D, UGT1A1, CDH1, FOXA1, POLE, ERBB2, FOXP1, NBN, FANCC, EGFR, NCOR1, ALK, CDK6, CCND1, NTRK3, RAD54L, BLM, BRAF, MAP2K2, PIK3CB, CDKN2B, ZBTB16, MSH3, PIK3CA, FGF3, AKT3, AKT1, KMT2C, ROS1, ERBB3, ERCC3, ARID1A, PALB2, MYC, MET, BRIP1, MSH6, RAD51, MDM4, PLXNA1, NTHL1, AURKA, PTEN, KDM6A, EWSR1, CYP2C19, CDKN1B, PDGFRA, BARD1, RET, MDC1, DNMT3A, PDCD1LG2, FGFR4, PIK3R1, APC, CDKN2A, LRP1B, ABRAXAS1, XRCC2, ATM, TSC2, ESR1, FANCL, SMO, FGF19, CD274, NCOR2, MUTYH, CDK12, SMARCA4, SMAD2, PARP1, NTRK1, NRAS, ERBB4, PPP2R2A, KMT2D, ERCC4, PDGFRB, HOXB13, CHEK1, ZNRF3, RARA, MDM2, MRE11, FANCD2, JAK1, NTRK2, KRAS, TP53, MLH1, KDR, TMPRSS2, BRCA1, KIT, RNF43, IDH2, EPCAM, RAD52, DPYD, FGFR3, AKT2, CDK4, CTNNB1, BRCA2, FGFR2, GEN1, MAP2K1, SBDS, STK11, RAD51C, GNA11, FANCE
Column: 12916_2022_2430_MOESM1_ESM.xlsx-156-gene_panel_gene_list-150-gene_panel

Genes (28): GEN1, FANCL, RAD51D, ATM, FANCC, MRE11, FANCA, RAD50, PALB2, BLM, RAD52, BARD1, FANCE, RAD54L, BRIP1, CHEK2, FANCD2, BRCA2, ARID1A, RAD51C, RAD51B, ATR, BRCA1, XRCC2, RAD51, NBN, CDK12, CHEK1
Column: 12916_2022_2430_MOESM1_ESM.xlsx-Annotation_of_HRR_genes-Homologous_recombination_repair_HRR_genes; 12916_2022_2430_MOESM1_ESM.xlsx-Annotation_of_HRR_genes-Ensembl

Paper: PMC9306093
